Paper: PMC9872817
Gene lists read by software from the paper's tables and supplementary files (Rummagene). Names were converted to human gene symbols, whatever the organism studied; row order is not kept.

Column: sb2c00511_si_009.xlsx-Table_S4-Table_S4_AtADT2_mutations_in_4FPA-resistant_populations_obtained_via_eMutaT7_operated_in_continuous_mode
Caption: sb2c00511_si_009.xlsx
Genes (6): C2 C3 C4A C5 C6 C7

Column: sb2c00511_si_008.xlsx-Table_S3-Table_S3_AtADT2_mutations_in_4FPA-resistant_colonies_obtained_via_eMutaT7_operated_in_non-continuous_mode
Caption: sb2c00511_si_008.xlsx
Genes (7): C2 C3 C4A C5 C6 C7 C9
